Paper: PMC12297336
Source: Rummagene, which extracts columns of genes from supplementary tables. Genes are given as human symbols even where the study used another organism, and not in the table's order.

Column: 11658_2025_761_MOESM2_ESM.docx-0-4
Genes (5): CD86, FOXP3, IL6, IL7, VTCN1

Column: 11658_2025_761_MOESM2_ESM.docx-0-11
Genes (5): CCR3, CD276, IL10, PDCD1LG2, TGFB1
